Source: Rummagene, which extracts columns of genes from supplementary tables. Genes are given as human symbols even where the study used another organism, and not in the table's order.

Genes (14): CAB39L, SOX3, THEM4, DUSP3, STAT2, MAP2K3, SLC2A1, AKT1S1, RAC1, TRIB3, RPS6KA1, MKNK2, CDKN1A, AKT1
Column: mmc1.docx-1-Genes

Paper: PMC11614785
